Paper: PMC5460905
Source: Rummagene, which extracts columns of genes from supplementary tables. Genes are given as human symbols even where the study used another organism, and not in the table's order.

Column: pone.0178347.s006.xlsx-Table_S5-Table_S5_The_detailed_performance_of_the_5-Fold_cross-validation_for_26_targets_towards_Alzheimer_disease_using_NB_and_RP_classifiers; pone.0178347.s007.xlsx-Table_S6-Table_S6_The_detailed_performance_of_the_test_set_validation_for_26_targets_towards_Alzheimer_disease_using_NB_and_RP_classifiers
Caption: of 0.968. The more detailed performance of the training sets can be found in **S6 Table**  The performance of the 5-fold cross-validation for 26 targets towards Alzheimer’s disease using NB and RP classifiers.(XLSX)  Click here for additional data file
Genes (25): ADORA2A ALOX12 CES1 CHRM2 CHUK CTSD GRM2 GRM3 HMGCR HTR2A IDE IKBKB MAPK10 MAPK14 MAPK8 MAPK9 MAPT MPO NOS2 PDE9A PDK1 PIN1 PPARG PTGS2 TNF

Column: pone.0178347.s001.xlsx-Table_S1-Table_SI_The_detailed_information_for_51_targets; pone.0178347.s004.xlsx-Table_S4-Table_S4_The_detailed_information_about_target_classification_for_51_targets
Caption: to acquire the corresponding encoding gene, UniProt ID, entry name, and standardized protein name (**S1 Table**)  Detailed information on the 51 targets.(XLSX)  Click here for additional data file
Genes (50): ACHE ADORA2A ALOX12 APH1B APP BACE1 BCHE CDK5 CES1 CHRFAM7A CHRM1 CHRM2 CHRNA4 CHUK COMT CTSD GABBR1 GABRA1 GRIA1 GRIA2 GRIN1 GRM2 GRM3 GSK3B HMGCR HRH3 HSP90AA1 HTR1A HTR2A HTR3A HTR4 IDE IKBKB MAOB MAPK10 MAPK14 MAPK8 MAPK9 MAPT MPO NOS2 PDE4A PDE4B PDE9A PDK1 PIN1 PPARG PTGS2 SIGMAR1 TNF

Column: pone.0178347.s009.xlsx-Table_S8-Unnamed_2
Caption: were identified, and the associations between the molecules and target proteins are listed in **S9 Table**  The associations between molecules and targets predicted by AlzhCPI for shichangpu.(XLSX)  Click here for additional data file
Genes (20): ACHE ADORA2A APP BACE1 BCHE CES1 CHRM2 GABRA1 GSK3B HTR1A HTR2A IKBKB MAOB MAPT NOS2 PDE4A PDE4B PTGS2 SIGMAR1 TNF
